Paper: PMC6617862
Gene lists read by software from the paper's tables and supplementary files (Rummagene). Names were converted to human gene symbols, whatever the organism studied; row order is not kept.

Column: 12905_2019_Article_795.nxml--Gene
Caption: was performed with the CF96X Real-Time PCR System (Bio-Rad) using the following thermocycling conditions: **1**  List of primer sequences used for qPCR [26]FOXO1ABcl2SCGB2A2CIDECAPN6CYP26a1ALDH1a1ADH5MT1EMT2AMTG2KlK6HHI ()CalcitoninMMP11
Genes (8): SCGB2A2 MMP11 CAPN6 MT2A FOXO1 ADH5 MTG2 MT1E
